Paper: PMC4240837
Source: Rummagene, which extracts columns of genes from supplementary tables. Genes are given as human symbols even where the study used another organism, and not in the table's order.

Column: 13227_2014_122_MOESM3_ESM.xlsx-Mmp2-Sparc_co-expressed_genes-Unnamed_1
Caption: expressed between benthic and limentic Arctic charr morphotypes during the morphogenesis of craniofacial elements [**3**]  Additional file 3: Ranking of genes coexpressed with both Mmp2 and Sparc , Gene Ontology (GO) and TF enrichment analyses. Genes coexpressed with both Mmp2 and Sparc in humans, mice and zebrafish were retrieved using COXPRESdb. The genes were filtered by setting the mutual rank (MR) to the top-ranked 500 and the reliability score of 3. In the list of Mmp2 and Sparc coexpressed genes, the column titled ‘Transcriptome Presence’ indicates that an orthologous gene was present in Arctic charr transcriptome profiles. ‘Differential Expression’ indicates differences in expression levels between the AC and SB morphs in the same data. ‘Craniofacial Expression’ indicates craniofacial expression in zebrafish. The last two columns were used to select genes for further analysis in Arctic charr. The top-ranked (MR scores) of genes coexpressed with both Mmp2 and Sparc for humans and mice were used as input for GO enrichment analysis using DAVID v6.7. GO terms with direct link to skeletal formation are highlighted in blue. Similar input lists of genes were used for transcription factor enrichment analysis in humans and mice through WebGestalt v2. Enriched TFs that were later predicted to be the potential regulators of the network are highlighted in orange. (XLSX 163 KB)
Genes (317): ACKR3 ACTA2 ACTN1 ADAM12 ADAMTS1 ADAMTS12 ADAMTS2 ADAMTS5 ADGRA2 ADGRL4 AEBP1 AKAP12 AMOTL1 ANGPTL2 ANTXR1 ANTXR2 ARHGDIG ARPC3 ASPN ATP2A1 AXL BACE1 BCAT1 BGN BICC1 BMP1 BMPER BNC2 C1QTNF5 C1R C1S CACNG1 CALD1 CAPG CAV1 CAV3 CAVIN1 CAVIN2 CAVIN3 CCDC80 CCN1 CCN2 CCN4 CD248 CD34 CDH11 CFH CILP CLIC1 CLMP CNRIP1 COL10A1 COL11A1 COL12A1 COL14A1 COL15A1 COL16A1 COL1A1 COL1A2 COL3A1 COL4A1 COL4A2 COL4A5 COL5A1 COL5A2 COL5A3 COL6A1 COL6A2 COL6A3 COLEC12 COMP COPZ2 CPXM1 CRTAP CTHRC1 CTSK CYBRD1 DACT1 DCN DDR2 DENND2B DKK3 DPT ECM1 ECM2 ECSCR EDIL3 EDNRA EFEMP1 EFEMP2 EGFL6 EHD2 ELN EMILIN1 EMP2 ENG EVA1B EYA1 F2R F2RL2 FAM114A1 FAP FBLIM1 FBLN1 FBLN2 FBLN5 FBN1 FBXL7 FERMT2 FHL1 FIBIN FILIP1L FKBP10 FKBP7 FKBP9 FLNA FLRT2 FMOD FN1 FNDC1 FRMD6 FSCN1 FSTL1 FZD1 FZD2 GASK1B GJA1 GLI3 GLT8D2 GNG11 GPC6 GPX3 GPX7 GPX8 GREM1 GULP1 GXYLT2 HAS2 HEG1 HEPH HMCN1 HRC HSPG2 HTRA1 IGFBP3 IGFBP4 IGFBP5 IGFBP6 IGFBP7 IL1R1 INHBA ISLR ITGA11 ITGA5 ITGBL1 KDELR3 KIRREL1 LAMA2 LAMA4 LAMB1 LAMB2 LAMC1 LGALS7 LHFPL6 LMCD1 LOX LOXL1 LOXL3 LPAR1 LRRC15 LRRC17 LRRC32 LTBP1 LTBP2 LUM MAGED1 MAMDC2 MCAM MDH1B MFAP2 MFAP4 MFAP5 MGP MOXD1 MRC2 MSRB3 MXRA5 MYL1 MYL10 MYL9 MYLK MYOC MYOF MYOG NBL1 NDN NEXN NFIX NID1 NID2 NNMT NOX4 NPR2 NUAK1 OGN OLFML1 OLFML2B OLFML3 OMD P3H1 P3H3 P3H4 P4HA2 PALLD PARVA PCDH18 PCOLCE PDGFRA PDGFRB PDGFRL PDLIM7 PDPN PGAM2 PHLDA3 PHLDB2 PLAT PLOD1 PLOD2 PLPP3 PLPP4 PLXDC1 PMEPA1 PMP22 PODN POGLUT2 POSTN PPIC PPL PRELP PRICKLE2 PRKG1 PRR16 PRRX1 PRSS23 PTGFRN PTGIS PTPRM PXDN RAB34 RAMP2 RARRES2 RBMS2 RCN3 RGS4 RHOJ SCARF2 SELENOM SERPINE1 SERPINE2 SERPINF1 SERPING1 SERPINH1 SFRP2 SFRP4 SH3PXD2A SLC16A2 SLIT3 SMO SMOC2 SNAI2 SOD3 SORBS3 SPARCL1 SPOCK1 SPON2 SRL SRPX SRPX2 SSPN SULF1 SYDE1 TAGLN TCF4 TGFB1I1 TGFB3 THBS1 THBS2 THBS3 THY1 TIMP1 TIMP2 TIMP3 TM4SF1 TMEM119 TMEM38A TMEM45A TMOD4 TNC TNNC2 TNS1 TNS2 TPM1 TPM2 TPST1 TRAM2 TSHZ3 TWIST1 VASN VCAN VEGFC VGLL3 VIM WNT5A WWTR1 YAP1 ZEB1 ZNF521

Column: 13227_2014_122_MOESM3_ESM.xlsx-TF_Enrichment-Unnamed_7
Genes (19): ELSPBP1 ESRRA ETS2 FOXF2 FOXO4 JUN LEF1 MAZ MEIS1 MZF1 NF1 PAX4 PITX2 REPIN1 SP1 SRF USP7 VSX2 ZEB1
